Paper: PMC9243308
Source: Rummagene, which extracts columns of genes from supplementary tables. Genes are given as human symbols even where the study used another organism, and not in the table's order.

Column: DataSheet_1.docx-0-Ensembl_ID; DataSheet_1.docx-0-Regulaors
Caption: for age and tumor stage in the TCGA cohort, 2.1% and 1.4%, respectively ( **Figure S1A**)  Click here for additional data file
Genes (21): ALKBH5, CBLL1, ELAVL1, FMR1, FTO, HNRNPA2B1, HNRNPC, IGF2BP1, LRPPRC, METTL14, METTL3, RBM15, RBM15B, VIRMA, WTAP, YTHDC1, YTHDC2, YTHDF1, YTHDF2, YTHDF3, ZC3H13

Column: DataSheet_1.docx-3-Ensembl_ID; DataSheet_1.docx-3-Gene
Caption: for age and tumor stage in the TCGA cohort, 2.1% and 1.4%, respectively ( **Figure S1A**)  Click here for additional data file
Genes (11): CASC3, CTCFL, EIF2AK3, GRIK2, KIRREL3, LINGO2, MARCHF4, SETDB2, SNTG2, USP4, ZNF708
